Paper: PMC12674549
Source: Rummagene, which extracts columns of genes from supplementary tables. Genes are given as human symbols even where the study used another organism, and not in the table's order.

Column: pone.0338198.s001.xlsx-T1_Gene_and_Probe_Details-Supplementary_Material_1_Table_1_Immune_Exhaustion_Panel_Gene_and_Probe_Details; pone.0338198.s001.xlsx-T2_Functional_Themes-Supplementary_Material_1_Table_2_Immune_Exhaustion_Panel_Functional_Themes
Genes (732): BCL2L1, CD68, SMC3, PPP2R5E, CYLD, IL9R, AKT1, JAK3, TNFRSF10A, TRIM9, PSMB9, LRP6, GLS2, IL36R, FCER1G, RHEB, ATM, PITX2, FYN, JUNB, KCNK2, IL10RA, RSAD2, AIFM1, DIABLO, TNFSF18, TLR10, RBX1, SPIB, ACAT2, CD72, TICAM1, EIF4B, LYN, PRKCB, LTBP1, PTPN2, TERT, IKZF1, BRWD1, FOXO1, INPPL1, MCM7, MAP3K8, IL7, HLA-DQA1, GREM2, CEACAM3, RGS2, CDC42, PPARG, ARG1, JARID2, CCR7, GADD45A, GATA6, PDGFRB, LILRB1, DTX4, SESN1, CD86, IL4, ICOS, LEF1, TGFB2, ALOX5, EGFR, IL21, IL12RB1, SP100, TRIM33, SHC4, HLA-DQA2, PPP2CA, IL1RN, DHRS3, FGF2, BAX, TNFRSF1B, ATP6V1G3, TOX, KIR3DL3, SEMA4D, PSMA6, LEPR, NRAS, GCKR, BTLA, CNTF, DLL4, IL7R, ADORA2A, CD163, PBX1, BAK1, MAPK1, CD70, TMED2, SCP2, YY1, MAPK9, MRAS, IL17A, IL1R2, STAT5B, EOMES, CCL2, HGF, ACSL6, VSIR, CD48, STAT1, HMGB1, STC1, PTGER4, SIGLEC1, OAZ1, CHEK1, GBP2, CASP3, GRAP2, PKN2, CD244, RASGRP3, IL15, PIK3CB, GNLY, MCM5, IRS1, IL31, WNT3, KLF2, PGLYRP3, IRF8, CXCL11, NFATC4, CD22, MAPK3, CDC20, XIAP, CSF3, E2F1, CD3G, PPP2CB, MAPK8, CCR2, CD4, LILRB3, CD79B, SYK, CD33, PPP2R5C, SELL, IL1RAPL1, WNT11, TIGIT, G6PD, FGA, CRTAM, CASP9, CD3D, TTK, ITPR1, TRIM36, TLR1, VTCN1, PSMC6, PTPN11, PRL, LIFR, PPARGC1A, IFIT3, CEBPD, CRLF1, UCP1, NFATC1, ITGAX, TREM2, HDAC7, CEBPB, PPIA, E2F5, NKG7, CISH, GATA3, LGALS9, CTF1, CLCA1, JAK2, MAP2K2, CUL2, TNFRSF4, NFATC2, ITGAE, CPA4, ITGB3, DUSP9, CXCR6, PRDM1, PTPN7, OSMR, CR2, FCGR2B, FBLL1, RAG1, CACNB4, PLCG2, CEACAM1, IL27RA, PHC3, PTK2B, FADD, HLA-E, ITGB8, PTPRC, TOX3, KLRG1, AKT2, CFLAR, ZAP70, BCL6, OAT, NCF4, PIAS2, PIK3R3, TNFRSF17, TYK2, ICOSLG, CPT1C, LRRK2, CLCF1, CD276, SOS1, CDC25A, IFNA5, PDCD1, CACNB2, IL31RA, DAPP1, PYCR1, DCN, CSF3R, IL13, HADHB, ALDH3A1, ROCK1, CDKN1C, TRPM7, FZD7, NFKBIA, NFAT5, NFKBIE, CCL21, CYP26A1, MAPK13, PPP2R1A, MAPK10, HLA-DQB1, CD40LG, IL13RA1, TNFSF4, PNOC, USP15, CAMK2D, IL18, CARD11, PYCR2, LCK, TOX4, S1PR1, ITGAV, FGF18, MCL1, CD27, PGLYRP2, LILRA1, PPP2R1B, TNFRSF18, OAS1, ALDH1A1, HEY2, CCL20, TRIM48, PIK3R1, ANGPT1, ABCF1, TNFSF10, CDKN2C, PSMA1, KLRC1, PDCD1LG2, LAIR1, ACADVL, RARA, FOXO3, CDH1, CCL13, PLCG1, SMAD3, CTBP2, PPP3CC, RELN, ENTPD2, MALT1, TCF7, CD180, CD84, PIK3R2, TRIM46, LILRA4, BTK, PPM1A, SESN2, VEGFA, ANAPC4, CCNB3, LIF, CCR5, PCK1, IL2, ITGAL, PTPRS, PIK3CA, SPAG9, TBK1, CTSW, OAS2, TRIM29, CD38, SLC2A12, FASLG, CRLF2, CD5, CREB3L2, MAPK11, FGF22, TCL1A, DVL1, CHRD, CDC16, PTGR1, TOX2, SIGLEC6, STK11IP, MAGI2, FAS, NCR1, AKT3, CD28, DNM1L, CHUK, CCL22, FGF19, TWIST1, ALDH1B1, IL10, IFIT1, TRIM2, ADORA2B, PPP2R5A, GZMM, PECAM1, ORC2, SMARCA4, TBL1XR1, CCNT1, SH2D1A, GAPDHS, IL16, CDY2A, BATF, ALDOA, GZMB, MAP3K13, WNT3A, GOT2, TSLP, TGFB1, CD200R1, LDHAL6A, LDHA, DYDC1, CALM1, KLRK1, PSMD6, SIGLEC5, PPP2R5B, GLS, IRAK3, VAV2, STAT3, HEY1, IL9, YES1, CBLB, PVRIG, HLA-DPA1, ADH6, NCR2, IL12B, IFNA6, CD14, CUL1, CARD16, ALDH1A3, RRAGC, TNFRSF9, BID, IL1B, GRB2, FABP4, PBX3, TRIM35, AQP1, TRAT1, TYROBP, CASP8, NFKBIB, ZFP36L2, TNF, HLA-DPB1, PIK3AP1, SLC7A5, PGK1, PLSCR1, CCNC, RARB, LPL, HIPK1, CIITA, PRF1, CD40, FABP1, MST1R, PPM1F, IL1A, STAT5A, GSK3B, ASB4, IL36G, E2F2, PPP3CA, RIMKLA, AQP7, HRAS, CD209, VAV3, CD226, NFE2L2, GRB10, CXCL9, CCNT2, PTGS2, TAPBP, FCAR, BTRC, CYP7A1, CDC14B, LILRA3, PTPN6, CD80, NPRL3, TNFRSF14, CSF2, PTPRK, PCTP, YWHAZ, CREBBP, MMP14, KDM3A, SESN3, SCN2A, PRKAG3, PDGFRA, TAB2, AHR, DRAP1, PPP1CB, CD274, LAG3, LCP2, MBD3, CD3E, EGF, PSMB10, ST3GAL6, SLAMF6, IL5, PTPN18, RORA, HDC, GDF6, NFATC3, FPR1, TLR2, CHRDL1, XAF1, BPI, LILRB4, RELA, BCL2, SOCS1, DGKA, CYP8B1, CMKLR1, SLC2A6, SFN, SOCS3, GZMH, DUSP1, HSD11B1, ELOVL3, RBL2, TLE4, PPP3R1, APH1A, SMAD4, GZMA, TNFAIP3, HDAC9, MAPK14, ITGA6, IL1R1, UBE2D1, OSM, ATP7A, WNT4, ULBP3, DNMT3L, ATR, GK, JAG1, UBB, GYS2, DLD, STAT4, UBE2I, ACADL, NRL, CD101, PRKAA2, IFNK, TELO2, SUMO1, SEL1L, UHRF1, CD69, MS4A4A, VDAC1, MMP3, SDHA, ALDH3B2, IRAK4, NTF3, NFKB2, ICAM1, IRF4, PIAS1, CCR1, NAA50, CTLA4, CCNB1, CBL, FBXW4, FCRL4, LAMP1, NT5E, VCAM1, KLRB1, EFNA1, TBX21, BST2, SOCS2, TRPC1, FBP2, HLA-DQB2, NUP54, TIMP1, TRAF2, IL10RB, MS4A2, CER1, NFKB1, TRPC6, PDGFD, GBP3, SMAD9, SFTPA1, WNT2, HCST, TAX1BP1, PSME2, CPA3, TNFSF9, DGKZ, FGF10, STIM1, GZMK, PIK3CD, IL24, KLRD1, LAMTOR3, ULBP2, TAF6L, B4GALT1, ACSL4, PRDM16, ITCH, ZBTB16, CD160, FOS, WNT6, CXCR3, RGS16, RAC1, FOXP3, NOTCH2, EYA4, IRF2, LILRB2, EYA1, IFNG, TNFRSF1A, S100A12, ALDOB, ATF4, ACACA, POLR2A, JAK1, FCRL2, NOS2, MYSM1, CXCL8, SLC8A1, ENTPD1, IL12A, APOB, CCNA1, JUND, BMP2, IL6, MX1, KRAS, CD19, TPP2, FUT4, RXRG, STC2, MAML3, ID2, BLK, TBP, RICTOR, CSF1, FCER2, SFRP1, PTAFR, SF3B1, HAVCR2, NFIL3, LPAR1, PTPRJ, IL11RA, MMP9, IL6ST, ECHS1, SMAD2, ORC4, PDHB, ACSL3, TBC1D10B, CD96, DCTN6, EHHADH, NRDE2, ELOVL4, PDK4, CREB5, FZD2, PRKCZ, SNAI2, IL33R, PTPN22, ELOVL7, STAG2, MX2, IL21R, CD8A, CD8B, PRKAA1, IDO2, IL2RA, TDRD1, ELOVL2, CCL5, OAS3, IL6R, GNG12, PRKDC, GHR, IL3, LAMB4, RASGRF1, JUN, TUSC2, INPP5D, AK4, IDO1, IL11, MIF, RRAS, ZNF683, PPT1, SELE, APOC3, ITPR2, CYP26C1, NCR3, RASGRP1, CSF1R, NR4A1, PML, DLL3, ITGA10, CD6, DNMT3A, NCOR2, MS4A1, INS, HNF1A, HLA-DRA, TLR7

Column: pone.0338198.s001.xlsx-T4_Housekeeping_raw-Supplementary_Material_1_Table_4_Housekeeping_Genes
Genes (12): POLR2A, ABCF1, PGK1, PPIA, G6PD, STK11IP, NRDE2, SDHA, OAZ1, TBC1D10B, TBP, UBB

Column: pone.0338198.s001.xlsx-T5_Normalised_counts-Supplementary_Material_1_Table_5_Normalised_RNA_Counts; pone.0338198.s001.xlsx-T6_Raw_counts-Supplementary_Material_1_Table_6_Raw_RNA_Counts; pone.0338198.s002.xlsx-T1_Gene_expression-Supplementary_Material_2_Table_1_RNA_differential_expression_ALL; pone.0338198.s002.xlsx-T1_Gene_expression-Unnamed_1
Genes (554): LILRA4, PPP2R1B, PNOC, DRAP1, CD274, TNFSF10, JAK2, IL21R, VDAC1, CDKN1C, INPP5D, SOCS2, TNFRSF4, LGALS9, TGFB1, NAA50, MAP2K2, ORC4, YY1, SLAMF6, AKT2, CDH1, IRAK3, JAK1, MCM5, FCER2, DLD, PTAFR, CASP8, IFNA6, S100A12, TTK, ICOSLG, B4GALT1, FADD, ITPR2, PTPRC, CSF3R, SMAD2, NFKB1, EFNA1, PPM1F, GZMM, PPP3R1, SCP2, KLF2, ADORA2A, NR4A1, TAF6L, TELO2, HLA-E, AHR, E2F1, PLCG1, PIK3CB, SUMO1, SYK, PPP1CB, AKT3, CLCF1, VAV3, SESN3, NCOR2, EGF, YES1, CCR5, PDK4, PTPN7, CFLAR, BCL6, APH1A, FCER1G, ACSL4, PPP2R5C, PIK3AP1, ITGB8, NFIL3, CD8A, UBE2D1, TBX21, CPA3, ITGAE, HDAC9, LCP2, CTBP2, ITGAL, AQP7, SH2D1A, TICAM1, PRKDC, BPI, ALOX5, IL1R2, LYN, VSIR, NPRL3, OSM, PIAS1, JUN, HCST, PML, TRPC1, TRPM7, CISH, ORC2, ACADVL, IL1B, ZFP36L2, PTPRS, CALM1, PTPN2, PPT1, SLC7A5, DHRS3, RRAS, TPP2, PRKAA1, MMP14, CCNC, PHC3, IL11RA, BTLA, RSAD2, PLCG2, CD8B, ACAT2, IRF2, ANAPC4, DVL1, FUT4, LILRB2, BRWD1, E2F2, GZMH, PSMC6, GLS, IDO1, LEF1, CD3E, HDAC7, NCF4, BAX, DUSP1, CD68, TRIM35, SIGLEC6, ICAM1, CD86, HLA-DPA1, LAMP1, BCL2L1, STAG2, TNFRSF14, MIF, STAT3, PSMD6, YWHAZ, BTRC, ITGB3, UBE2I, PDGFRB, IFNG, GATA6, MAP3K8, MAPK1, CD84, SEMA4D, PTGR1, MAPK11, USP15, ENTPD1, FCRL2, GADD45A, TLR7, BID, BCL2, IL6ST, LDHA, IL6R, PRF1, PPP2R5B, SOCS3, CREBBP, RBL2, DTX4, PDCD1, CARD16, ZAP70, CD69, CD28, PECAM1, CXCR3, JUNB, MS4A1, HDC, GSK3B, TAPBP, CD180, CEBPD, TIMP1, CCR1, SPAG9, CD4, ITCH, NFKBIE, MAPK13, PTPN22, MRAS, IL10RB, ADORA2B, TYK2, CXCL8, LTBP1, NFATC2, ITPR1, OAS3, TAX1BP1, ALDOA, CCNT2, PIK3R2, TCF7, SESN2, GLS2, FAS, FZD2, INPPL1, TMED2, IL10RA, GBP2, PSMA6, PTGS2, CD38, DNMT3A, CR2, MX1, CD40, SOS1, ZNF683, CXCR6, SMC3, SLC8A1, LAMTOR3, IL7R, ATF4, TLR2, MMP9, TRAT1, ELOVL3, TCL1A, S1PR1, LILRB3, PIK3CD, IL16, HADHB, PSMB10, LILRA1, KLRD1, FOXO1, OAT, BATF, PDGFD, CDC14B, RASGRP1, CARD11, GOT2, JAK3, GZMB, CD244, CHUK, MS4A4A, RARA, PLSCR1, HLA-DPB1, BTK, IFIT3, GK, PTPRJ, DNM1L, TNFSF4, PKN2, ATR, IRF8, STIM1, PRKCB, FCGR2B, CD3G, RGS16, PBX3, IL1RN, SEL1L, RHEB, GRAP2, PSME2, IL6, CXCL11, TOX, NRL, JARID2, RAC1, LRRK2, RICTOR, CUL1, KLRG1, IRF4, CDKN2C, PTPN11, SESN1, PDGFRA, GREM2, KLRB1, LAIR1, IRAK4, STAT4, BAK1, CD160, NFATC1, FBXW4, SFN, NFKBIB, IL12A, TLE4, FPR1, TNFRSF10A, PIK3R1, CDC16, TRAF2, STAT1, NCR3, ITGAV, MYSM1, JUND, PBX1, CTLA4, CEACAM3, CD48, CASP9, IL18, TNFRSF1B, LCK, CEACAM1, DCTN6, GNLY, CBL, NFATC3, TNFRSF18, CMKLR1, VAV2, CD22, ACSL6, NFE2L2, HIPK1, STAT5A, ACSL3, ANGPT1, UCP1, ZBTB16, PSMB9, ITGA6, PRDM1, CSF1, PPP2CB, STAT5B, PVRIG, SF3B1, DGKA, ATM, IRS1, PDHB, PSMA1, LILRA3, CNTF, PPARG, PIK3R3, CDC42, SMAD4, MCM7, TUSC2, TLR10, HMGB1, FASLG, ICOS, EOMES, PPP3CC, TNFAIP3, CD72, SOCS1, RBX1, SLC2A6, PRKCZ, SP100, CTSW, FOS, CD6, CD14, CHEK1, TBL1XR1, LPAR1, ALDH1B1, LRP6, PIAS2, PPP2CA, IL12RB1, PPP3CA, NFAT5, CD226, ID2, CD80, PPP2R5E, MBD3, ALDH1A1, CEBPB, CYLD, CAMK2D, SIGLEC1, RORA, MCL1, NCR1, CD163, EIF4B, CASP3, TIGIT, GZMA, MAML3, HLA-DQB1, KLRK1, IL15, RGS2, DGKZ, WNT11, ROCK1, MAPK8, CCL5, CUL2, PPP2R5A, FCAR, NT5E, MAPK14, NUP54, TRIM33, HAVCR2, SMARCA4, RASGRP3, GRB10, LILRB4, HGF, NKG7, TNFSF9, UHRF1, FGF10, TLR1, CBLB, CREB5, CSF1R, TNF, ITGAX, CD79B, CCNB1, FYN, VEGFA, CDC20, ELOVL7, PPM1A, IL2RA, ARG1, CD19, IL7, GZMK, TNFRSF1A, DAPP1, TOX4, ACACA, IKZF1, AK4, NFKBIA, CCL2, PTK2B, IFIT1, GATA3, CCNT1, OAS2, RELA, PTPN6, LILRB1, HRAS, CD3D, XAF1, FOXO3, KDM3A, AKT1, MX2, ATP7A, BLK, TYROBP, OAS1, LPL, RRAGC, CREB3L2, SELL, IL10, SPIB, TRIM2, MALT1, CD33, PTPN18, HLA-DQA1, TBK1, MAPK9, PTGER4, NFKB2, NRAS, KLRC1, NOTCH2, SMAD3, MAPK3, SIGLEC5, CD40LG, TRIM46, ELOVL4, PIK3CA, ECHS1, TNFRSF17, DIABLO, PPP2R1A, CD27, PCTP, AIFM1, CD96, XIAP, KRAS, IL9R, GRB2, CCR7, CD5, CIITA, IL13RA1, PYCR2, EHHADH, FOXP3, ST3GAL6, TAB2, LAG3, CRTAM, GBP3, CD70, BST2, JAG1, CCR2, CD101, E2F5, CD200R1, HLA-DRA, HLA-DQB2, LEPR, IL27RA

Column: pone.0338198.s002.xlsx-T2_Statistically_Sig_genes-Supplementary_Material_2_Table_2_RNA_differential_expression_for_top_statistically_significant_genes; pone.0338198.s002.xlsx-T2_Statistically_Sig_genes-Unnamed_1; pone.0338198.s002.xlsx-T4_Effect_Size-Supplementary_Material_2_Table_4_RNA_differential_expression_effect_sizes; pone.0338198.s002.xlsx-T5_Age_and_BMI_on_RNA-Supplementary_Material_2_Table_5_Effect_of_Age_and_BMI_on_RNA_expression; pone.0338198.s006.docx-0-Gene; and 2 more
Genes (25): CEACAM3, SIGLEC1, IDO1, GREM2, BPI, CEACAM1, IL1B, EHHADH, ELOVL7, MX2, PTGS2, LTBP1, MMP9, CXCR6, ITGB3, IL7, IFIT3, SESN2, OAS3, IFIT1, MX1, RSAD2, TNFAIP3, FCAR, EGF
